Paper: PMC12756381
Source: Rummagene, which extracts columns of genes from supplementary tables. Genes are given as human symbols even where the study used another organism, and not in the table's order.

Column: Table1.xlsx-Sheet2-Name
Genes (6): ACTB FOXP3 GAPDH GATA3 RORC TBX21

Column: Table4.xlsx-Sheet1-id
Genes (361): A2M ABHD4 ACCS ADA ADAMTS18 ADAMTS2 ADGRE1 AFP AJM1 AKAP5 ALDH1A2 ALDH1L1 ALKAL2 ANG ANKRD22 ANPEP APH1A APLN APOBEC3B AQP3 ARAP2 ARG1 ART4 ATM BATF BATF3 BPI BRIP1 BTN3A3 C12orf75 C1QTNF1 C1R C1orf115 C1orf21 C5orf34 C5orf58 CACNA2D4 CAMTA2 CAPN6 CCDC146 CCL17 CCN2 CCND1 CD160 CD163 CD164 CD1A CD247 CD300LB CDCP1 CDH5 CDIP1 CDK13 CEACAM8 CELA2A CEP78 CHST13 CHST2 CIB2 CLEC14A CLTCL1 CMA1 COL4A2 COL9A3 COPZ2 CPNE2 CRPPA CRYBB1 CST7 CTSW CXCL10 CXCL2 DCPH1 DDIT4L DDX60 DDX60L DEFA1 DEFA4 DEFA6 DGAT1 DNAAF11 DNAJB4 DNAJC1 DNAJC28 DRAXIN DRGX DSEL DTHD1 DTX3 DUSP2 ECSCR EHHADH EIF3C EIF4A3 EIF6 ELANE ENPP4 EPHB6 EPSTI1 ERBB2 ESPNL F2R FAAH FABP1 FAM169A FAM89A FANCG FASLG FBXL22 FBXO32 FCER1A FCRL6 FFAR2 FGF21 FGFBP2 FNDC7 FOS FZD4 GABRD GALNT3 GASK1B GATA2 GBP1 GBP4 GCKR GDF7 GIMAP5 GIT1 GLI3 GPALPP1 GPR15 GPR153 GPR20 GPR27 GSC GZMA GZMB GZMH H2AC13 H3C10 HBA2 HBG2 HDDC2 HMGN1 HOPX HOXA1 HOXB2 HOXB4 HOXC6 HPR IFIT1B IFNG IFNL1 IL18RAP IL1R2 INTS2 IQANK1 ITGA2B ITGB3 ITGB4 IZUMO1 KCNG1 KIAA0408 KIF26A KLHL11 KLHL3 KLK15 KLRC1 KLRC2 KLRC3 KLRC4 KLRF1 KRT84 KRTAP4-5 LAMC3 LARP1B LBH LCN9 LGALS2 LYLDT1 MANSC1 MARVELD1 MASP2 MAST4 MCAM MCOLN2 ME1 MEGF8 MMP14 MMP8 MMP9 MPIG6B MPO MSMO1 MSR1 MT-ND3 MTARC1 MTERF4 MYBL1 MYEF2 MYH11 MYL9 NAT8 NCCRP1 NCOA6 NDRG1 NECAP1 NEIL2 NGF NKG7 NME4 NMUR1 NPDC1 NQO2 NRG1 NUGGC NUP107 OAS2 OLFM4 OR2A7 OR2B6 OR2L13 OR5AU1 OR6N1 OSBPL1A P2RY14 PADI4 PARP14 PARP2 PATL2 PCOLCE2 PDPR PFKFB3 PHLDA2 PLA2G2D PLAAT1 PLBD1 PLD3 PLEKHF1 PLPP7 PLPPR1 POMC PRB4 PRDM11 PRH2 PRKCH PROCR PRRT4 PRSS23 PTX3 PWWP2B PXDN PYHIN1 RAB40B RABL2B RAN RCN3 RDM1 REXO2 RGS13 RHOBTB1 RNASE2 ROR2 RPL17 RPL22L1 RPS23 RSAD2 RTL1 RTP4 S100P SAA1 SAMD3 SAMD9 SAMD9L SAPCD2 SASH1 SBK1 SBK2 SEMA5B SERPINB10 SERPINB9 SH2D1A SH2D1B SHB SHOC2 SIPA1 SLAMF7 SLC16A4 SLC25A53 SLC34A2 SLC35D3 SLC35G3 SLC4A11 SLC4A2 SLCO4C1 SLFN13 SLPI SMARCA2 SMIM1 SMIM10 SMYD3 SNX16 SOX9 SPRR2G SRPRB SRSF5 SSBP4 STARD4 STAT1 STIM1 STK39 SULT4A1 SYN2 SYNE2 SYTL2 TACSTD2 TAFA2 TAS2R10 TAS2R20 TBC1D16 TBC1D32 TCN2 TKTL1 TM4SF18 TMED9 TMEM176B TMEM25 TMEM260 TNFRSF13B TNFRSF21 TREML1 TRIO TSPAN1 TUBB2B TXK UCP2 USP18 USP44 USP5 UTP25 UTS2 VEZF1 VSIG4 VSIG8 WASF3 WDR49 WDR91 WLS WNK3 XAF1 XRCC1 ZBTB45 ZBTB7B ZFP30 ZMYND12 ZNF277 ZNF30 ZNF318 ZNF605 ZNF761 ZNF804A

Column: Table5.xlsx-Sheet1-id
Genes (1571): A2M ABCA2 ABCA3 ABCB1 ABCB10 ABCB8 ABHD5 ABI3 ACACA ACADS ACAT1 ACCS ACO2 ACP1 ACSL4 ACSM5 ACTL7B ACTR8 ADA ADAM19 ADAMTS13 ADCY3 ADD3 ADGRE5 ADGRG1 ADGRL1 ADHFE1 ADRA1D AFF3 AFP AGAP1 AGO4 AGPAT3 AGRN AIFM1 AIFM3 AJM1 AKAP5 AKR7A3 ALG11 ALG5 ALKBH8 ALOX5 AMACR AMDHD2 ANAPC15 ANAPC16 ANAPC7 ANG ANGPT4 ANKDD1A ANKRD22 ANKRD27 ANKRD37 ANKRD39 ANKRD42 ANKRD44 ANKRD49 ANKS1B ANKUB1 ANOS1 ANPEP ANXA1 ANXA11 AP2A2 AP5S1 APC APH1A APIP APLN APLNR APLP1 APOBEC3B APOBEC3G APPL1 AQP6 ARAP1 ARAP2 ARB2A AREL1 ARFGAP3 ARFGEF1 ARHGAP22 ARHGAP9 ARL1 ARL4D ARMC1 ARMC6 ARMCX4 ARMCX6 ARMH2 ARPC4 ARV1 ASB2 ASGR2 ASIC4 ASMTL ASPRV1 ASTE1 ASZ1 ATAD2B ATAD3B ATAD3C ATAD5 ATF5 ATG101 ATG14 ATG2B ATG4A ATL1 ATP10A ATP1B3 ATP23 ATP2B4 ATP5IF1 ATP5MC1 ATP5MK ATP6V0A2 ATPAF1 ATPSCKMT ATR ATXN1 ATXN3L AUH B2M B4GALT1 BAG6 BAIAP2L2 BARHL2 BAZ1A BBS4 BCL2A1 BCLAF3 BDH2 BDKRB1 BET1 BEX4 BGLAP BHLHE40 BLOC1S6 BLZF1 BNIP3L BOK BRCC3 BRD7 BRIP1 BTBD1 BTN1A1 BTN3A2 BTNL3 BZW1 C10orf88 C12orf75 C14orf93 C1QTNF1 C1QTNF9 C1orf21 C1orf216 C20orf203 C21orf91 C2CD4D C2CD5 C3orf38 C3orf52 C5AR1 C5orf34 C8orf58 C8orf76 C8orf82 CABLES1 CACNA2D3 CACNA2D4 CACNG6 CAMK2D CAMK2N1 CAPN5 CAPN7 CAPNS2 CAPRIN2 CARD11 CARD16 CARD9 CARF CARMIL2 CASD1 CBFB CBLB CCDC136 CCDC137 CCDC138 CCDC174 CCDC25 CCDC27 CCDC28B CCDC34 CCL13 CCL22 CCL28 CCL4L1 CCN2 CCN5 CCNC CCND1 CCNG1 CCNJ CCNYL1 CCP110 CCR2 CCSER2 CD160 CD2AP CD300LF CD3D CD44 CD46 CD47 CD48 CD58 CD83 CD96 CDC16 CDC23 CDC37 CDC42BPA CDC50A CDCP2 CDH1 CDK13 CDK17 CDK5R1 CDK9 CDKN1B CDKN3 CDO1 CELSR2 CENPB CENPU CEP120 CEP192 CEP295NL CEP78 CEP85L CEP89 CERK CES2 CES4A CGAS CGGBP1 CGRRF1 CHD1 CHIC2 CHKB CHM CHMP1B CHMP4A CHMP5 CHODL CHRNA4 CHRNG CHST14 CHST2 CIB2 CIB3 CLDN15 CLDN7 CLEC1B CLEC2D CLEC2L CLEC4A CLEC6A CLECL1 CLIC3 CLIP4 CLN3 CLN8 CLPSL1 CLTA CMA1 CMC4 CMTR2 CNDP1 CNOT2 CNP CNPY3 CNRIP1 CNTNAP2 CNTRL COA8 COL17A1 COL6A2 COMTD1 COPS4 COPS5 COPS8 COPZ2 COQ5 CORO1B CORO7-PAM16 COX14 COX18 COX6A1 COX7B COXFA4L2 CPO CPPED1 CRB3 CREBZF CREG1 CRIPT CRISP3 CRK CRPPA CRTC1 CRYBB1 CRYBG1 CSDE1 CSF3R CSGALNACT2 CST7 CST9 CTSK CUEDC1 CUL1 CUL4B CUZD1 CWF19L2 CXCL2 CXCR1 CXCR6 CYB5R2 CYCS CYLC1 CYP1A1 CYP27A1 CYP4A22 CYP4F12 DAZAP2 DBNL DCAF11 DCAF16 DCDC2B DCP1A DCUN1D2 DDB2 DDHD1 DDI2 DDR2 DDX42 DDX50 DDX59 DDX60L DENND1B DENND4C DENND6A DENR DESI1 DGKD DGKE DHRS11 DHX15 DICER1 DISP3 DLG1 DLX2 DMAC1 DNAJA2 DNAJC1 DNASE1L1 DNASE2 DNMT1 DPY30 DSC2 DTHD1 DTX2 DTX3L DUSP2 DUSP6 DUSP9 E2F3 E2F7 ECEL1 ECM2 ECSCR EDEM2 EED EEF1AKMT2 EEF1D EFR3A EHMT1 EIF1B EIF2S2 EIF3B EIF3E EIF3J EIF4EBP1 EIF4ENIF1 EIF5A2 ELAC1 ELF1 ELK4 ELOB ELOVL6 EMC10 EMC3 EML4 ENPP4 ENTPD4 ERBB2 ERLEC1 ERVK3-1 ESCO1 ESYT2 ETAA1 ETV3L EXOC5 EXOC7 F10 F2R FABP6 FAM111A FAM13B FAM169A FAM20C FAM220A FAM221A FAM229A FAM24B FAM76B FAM89A FAN1 FANCD2OS FAS FASLG FAXDC2 FBRSL1 FBXL6 FBXO22 FBXO32 FBXO34 FBXO38 FBXO42 FCGR1A FCRL6 FEN1 FERMT3 FES FEZ2 FGD1 FGD5 FGF21 FGFBP2 FGFR1OP2 FH FIS1 FKBPL FKRP FMNL3 FN1 FNDC7 FOLR2 FOSB FOXE1 FOXF1 FPGS FRRS1L FTH1 FUBP1 FUOM FYN FYRD1 FYTTD1 FZD4 GAB4 GABPB2 GADD45B GALC GALNS GALNT2 GALNT3 GALT GAREM2 GATC GDPD5 GET1 GGA2 GHRH GIGYF2 GIMAP5 GJB2 GK5 GLI3 GLMN GLRX2 GLRX3 GLS GLS2 GNA13 GNG2 GNG7 GNPTAB GOLGA5 GOLGA8A GOLGA8T GOLM2 GPALPP1 GPATCH11 GPHRB GPKOW GPN1 GPNMB GPR137C GPR15 GPR153 GPR162 GPR171 GPR20 GPR27 GPR63 GPRASP3 GPRC5A GRAMD1A GRK6 GRM2 GRM8 GRP GRTP1 GSAP GSTA4 GTF2H5 GTF3A GTF3C3 GUK1 GZMA GZMB GZMH H1-2 H1-3 H1-4 H1-7 H2AC13 H2AC6 H2BC11 H2BC5 H2BC9 H3C10 HAAO HAND1 HDGFL3 HDHD5 HEATR1 HEATR5B HEG1 HEMK1 HENMT1 HERC1 HESX1 HIGD1A HINT3 HIRA HLF HMG20B HMGB1 HMGN3 HNRNPA2B1 HNRNPH1 HNRNPUL2 HOPX HOXA1 HOXA5 HOXB7 HOXC6 HPF1 HPSE2 HRAS HRK HS2ST1 HS3ST3B1 HSP90B1 HSPA13 HSPB9 HTR3B ICA1L ICAM1 ICAM2 ICE2 ICMT ID3 IDNK IER5 IFI16 IFNL1 IFRD2 IFT20 IGFBP7 IGSF3 IGSF8 IL18RAP IL19 IL21R IL37 ILRUN IMPA2 INHBC INPP1 INPP5F INSIG1 INTS13 IRAK2 IRAK4 IRF2 ISCA1 ISLR2 ISOC1 ITGA4 ITGAL IVNS1ABP JAGN1 JAKMIP2 JMJD1C JMJD7-PLA2G4B JMY JPH4 KAT8 KATNA1 KCNE4 KCNG1 KCNH7 KCNIP1 KCNJ6 KCNQ2 KCTD10 KCTD11 KCTD6 KCTD9 KDM2A KIAA1143 KIAA1586 KIAA1958 KIF20B KIF21B KIF26A KIF2C KIFC1 KIR2DL1 KLC2 KLF12 KLF14 KLF16 KLHDC1 KLHDC4 KLHL11 KLHL25 KLHL26 KLHL28 KLK14 KLLN KLRC1 KLRC2 KLRC3 KLRC4 KLRF1 KLRG1 KPNB1 KRT19 KRT31 KRT75 KRT8 KRT83 KRTAP3-1 KRTAP5-11 KSR2 KYAT3 L1TD1 LAG3 LAMTOR4 LANCL1 LARP1B LASP1 LCE1C LCN9 LCP2 LDHB LDOC1 LELP1 LEMD3 LETMD1 LGALS1 LGI3 LGR5 LHCGR LINGO2 LIPC LMBR1 LMBRD1 LMBRD2 LMNB1 LMTK2 LMX1A LNPEP LOC107983987 LONRF1 LRFN1 LRFN3 LRFN4 LRIG3 LRR1 LRRC23 LRRC28 LRRC37B LRRC69 LRRC8C LRRK1 LTB4R LY6D LY6H LY75-CD302 LY86 LYL1 LYZ LYZL4 MACF1 MAGEA4 MAGI2 MAL MALT1 MAN1A1 MAN1A2 MAN2C1 MANF MAP3K7 MAP4K3 MAPK1IP1L MAST1 MB21D2 MBD3L2B MCAM MCM3 MCOLN2 MCTP1 MECP2 MED17 MEGF10 MEOX1 METAP1 METRN METTL14 METTL21A METTL24 METTL27 METTL2B MEX3C MFN1 MFNG MFSD6L MGAT4A MIEF2 MIER1 MIGA1 MINDY4B MKLN1 MKRN2 MLLT3 MMAB MMADHC MME MOGS MON1B MPRIP MPV17 MPZL2 MRE11 MRPL20 MRPL42 MRPL51 MRPS12 MRPS17 MRPS18A MRPS30 MRPS35 MSI2 MSL1 MSL2 MSMO1 MSR1 MT-ND2 MT-ND4 MT1H MT1M MTCH2 MTERF2 MTERF3 MTFP1 MTFR1 MTMR1 MTMR12 MTMR2 MTMR9 MTOR MTRF1L MTSS2 MUC5AC MUL1 MVB12B MVP MX2 MXD4 MYBL1 MYEF2 MYH14 MYH7 MYL11 MYL12B MYO19 MYO1E MYO9B MYOD1 MYRF MZT1 N4BP1 N4BP2L1 NAA25 NAB1 NABP1 NADK2 NAF1 NAMPT NANP NAP1L5 NAPRT NBEAL2 NBPF6 NBR1 NCBP1 NCBP2AS2 NCK2 NCKAP1 NCOA1 NCOA4 NDC80 NDFIP1 NDST3 NDUFA3 NDUFA6 NDUFAF6 NDUFAF7 NDUFB10 NDUFS6 NDUFV2 NEBL NECAP2 NECTIN2 NEDD1 NEDD4L NEDD9 NEMF NEO1 NETO1 NEU1 NEU2 NFATC3 NFE2L1 NFKBIZ NGFR NHERF1 NIPA2 NKAIN1 NKG7 NLRC3 NMI NMUR1 NOB1 NOC3L NOD1 NOLC1 NOMO2 NOP9 NOS2 NOVA2 NPC1 NPC2 NPEPPS NQO2 NR2C2 NR2F6 NRAS NRF1 NRG1 NSMCE3 NT5C NTN5 NUAK2 NUCB1 NUCB2 NUCKS1 NUDCD1 NUDCD3 NUDT1 NUDT3 NUDT7 NUGGC NUP205 NUP35 NVL OAS2 OAT OBI1 OCIAD1 ODR4 OIP5 OPN1MW3 OR1L6 OR2B6 OR2T11 OR3A1 OR51E2 OR51Q1 OR5AU1 OR6N1 OR7G2 OSBPL1A OSCAR OSTF1 OTUD3 P2RX7 P2RY2 PACRGL PACS2 PADI2 PAIP2 PALM PALS1 PANK3 PANO1 PAPLN PARD3 PARD6B PARP11 PARP14 PARP15 PARP2 PARP8 PATL2 PBX2 PCDHGA10 PCDHGA12 PCDHGA4 PCGF6 PCNA PCNX2 PDCD1 PDCD10 PDCD4 PDE4A PDGFD PDIA5 PDK1 PDZD4 PEDS1 PELP1 PERM1 PEX13 PEX3 PEX39 PEX7 PFDN2 PFKFB3 PFKL PGRMC2 PGS1 PHACTR2 PHACTR4 PHAX PHC3 PHF10 PHF14 PHKG1 PI4KA PIBF1 PIGK PIGL PIK3CG PIM3 PIP5K1A PJVK PLA2G15 PLA2G2D PLA2G4D PLEKHA1 PLEKHF1 PLEKHG3 PLET1 PLGLB1 PLP2 PLPPR1 PLSCR1 PLXDC1 PML PMS1 PNMA1 PNN POC5 POFUT1 POFUT4 POLG POLG2 POLR1G POLR2M POLR3D POP7 PORCN POU1F1 POU3F4 PPA1 PPIB PPIF PPP1R36 PPP3CB PRAF2 PRAG1 PRAM1 PRB3 PRDM2 PRDM4 PRELID3B PREX1 PRKACB PRKAR1B PRKCI PRKDC PRLH PRMT6 PRMT9 PRNP PROB1 PROK2 PRPF19 PRPF39 PRPF6 PRR22 PRR4 PRRC2C PRSS53 PRUNE1 PSMA5 PSMG4 PSTPIP2 PTDSS2 PTGDR PTGDS PTGER2 PTGER4 PTP4A3 PTPN1 PTPRR PURB PUS7L PXDN PYHIN1 PYROXD1 QNG1 QRICH1 R3HDM2 RAB14 RAB22A RAB29 RAB34 RAB40B RAB5A RAB5B RAB6A RABGAP1L RABGEF1 RABIF RABL2A RAC2 RAD21 RAD23A RANBP3 RANBP9 RAP1B RARS2 RASAL3 RAVER1 RBAK RBBP7 RBL1 RBM15B RBM17 RBM25 RBM27 RBM33 RBM41 RBM42 RBM47 RBM4B RCC1L RCN1 REEP4 REEP5 REEP6 REG3A RER1 RERE REST RFC5 RFPL2 RGMA RGPD3 RGS18 RHBDD3 RHEBL1 RHOB RHOBTB3 RHOF RIN3 RIOK1 RIPK2 RMC1 RNF122 RNF125 RNF128 RNF170 RNF214 RNF4 RNF5 RNFT2 RO60 ROCK2 RORA ROS1 RPAP2 RPF1 RPL13 RPL17 RPL18 RPL19 RPL22L1 RPL3L RPL7A RPP14 RPS2 RPS23 RPUSD3 RRM2B RRP36 RSAD2 RSPH14 RSPRY1 RUFY3 RUNX1 RWDD1 S1PR2 SACS SAFB SAMD1 SAMD14 SAMD3 SAMD9 SAMD9L SAP25 SASH1 SASS6 SAT1 SAXO6 SBK1 SCD SCN11A SCN4A SCN7A SCNN1B SCTR SDF4 SDHAF1 SEC23IP SEC24A SEC61A1 SECISBP2 SEPSECS SEPTIN7 SERINC3 SERPINB9 SERTAD3 SESN1 SESN2 SET SETD5 SETD6 SETX SFT2D2 SFT2D3 SFXN1 SH2B1 SH2D1A SH2D1B SH3GL1 SH3GLB2 SH3YL1 SHC1 SHISA8 SHTN1 SIAH1 SIDT1 SIGLEC7 SKAP1 SKIL SLAMF6 SLAMF7 SLC25A1 SLC25A38 SLC25A41 SLC26A4 SLC28A1 SLC2A9 SLC31A1 SLC35A3 SLC35D3 SLC35F3 SLC36A4 SLC38A2 SLC38A5 SLC39A13 SLC39A5 SLC39A8 SLC46A3 SLC4A3 SLC4A7 SLC52A2 SLC66A2 SLC66A3 SLC71A1 SLC7A1 SLCO4C1 SLFN13 SLFN5 SLTM SMAD2 SMAP2 SMARCA2 SMIM14 SMIM22 SMIM24 SMIM30 SMNDC1 SNRK SNRPA1 SNRPD1 SNTA1 SNTB2 SNW1 SNX32 SNX9 SOCS4 SOCS7 SOFU1 SP140 SP140L SP3 SPAG6 SPATA20 SPATA24 SPATA7 SPECC1 SPEF2 SPHK2 SPOUT1 SPPL2A SPRED1 SPRR5 SPRTN SPSB2 SPTBN1 SPTSSB SRA1 SRFBP1 SRP68 SRPRB SRRD SRSF8 SSB ST14 ST3GAL3 ST8SIA4 STAG1 STAMBPL1 STARD4 STAT2 STEAP1B STEEP1 STH STIM1 STIM2 STK17A STK33 STK39 STN1 STT3B STX17 STX2 STXBP5 SULT1B1 SULT4A1 SUPT4H1 SURF2 SURF6 SUSD1 SVBP SYNE1 SYNE2 SYNJ1 SYT10 SYT11 SYTL2 SYTL3 TACC1 TACC2 TAF9B TAGAP TAGLN2 TAP1 TAS2R20 TBC1D12 TBC1D16 TBC1D31 TBC1D32 TBCA TBL3 TBX21 TCEAL8 TECTB TEKTL1 TERF2IP TESK1 TFAP2E TFDP2 TGDS TGFBR1 TGFBR2 TGIF2-RAB5IF TGOLN2 THAP11 THAP3 THAP5 THAP6 THEMIS2 THOC2 THPO THUMPD1 THUMPD2 TIMM13 TIMM17A TIPRL TKTL1 TLCD3A TM2D3 TM4SF18 TM9SF3 TMED2 TMED9 TMEM121B TMEM131 TMEM158 TMEM161A TMEM170A TMEM183A TMEM186 TMEM202 TMEM203 TMEM221 TMEM235 TMEM238 TMEM256 TMEM40 TMEM72 TMEM80 TNFRSF1A TNFRSF21 TNFSF12-TNFSF13 TNFSF13 TNIK TNRC6B TOP1MT TOX TPD52 TPRKB TRA2A TRAF3IP3 TRAF5 TRAPPC13 TRAPPC2 TRAPPC6B TRARG1 TREM1 TRIM17 TRIM22 TRIM55 TRIM6 TRIO TRMT1L TRMT2A TRMT44 TRUB2 TSC22D1 TSC22D4 TSEN54 TSNAX TSPAN2 TSR2 TTC13 TTC31 TTC39B TUBB4B TUSC2 TVP23C TWF1 TWF2 TXK TYRP1 UBA6 UBAP2 UBASH3B UBE2C UBE2D4 UBE2M UBE2T UBE3B UBQLN1 UBQLN4 UCHL3 UCK2 UCP2 UEVLD UFC1 UGCG UGT3A2 UHRF1 UHRF2 UMOD UNC5C UNKL USF1 USO1 USP1 USP18 USP25 USP44 USPL1 UTRN VAV1 VBP1 VCPIP1 VDAC3 VEGFC VEZF1 VEZT VHLL VIRMA VPS13C VPS26B VPS35L VPS4B VRK1 VSIG10L2 WBP4 WDFY1 WDPCP WDR33 WDR62 WIPI1 WIZ WNK4 XAF1 XRCC2 XRN1 YIF1A YIPF3 YIPF5 YJU2 YPEL1 YRDC YTHDF3 ZBED5 ZBTB11 ZBTB33 ZBTB37 ZBTB43 ZBTB5 ZBTB7C ZC3H12A ZC3HAV1 ZCCHC17 ZCCHC4 ZCRB1 ZDHHC18 ZDHHC24 ZDHHC4 ZFAND2A ZFC3H1 ZFP36L2 ZFP57 ZFPM1 ZFYVE16 ZMAT3 ZMYM3 ZMYM5 ZNF138 ZNF141 ZNF154 ZNF208 ZNF213 ZNF23 ZNF266 ZNF275 ZNF276 ZNF28 ZNF318 ZNF335 ZNF34 ZNF394 ZNF426 ZNF429 ZNF430 ZNF449 ZNF451 ZNF454 ZNF501 ZNF506 ZNF518A ZNF534 ZNF552 ZNF555 ZNF558 ZNF559-ZNF177 ZNF569 ZNF577 ZNF609 ZNF624 ZNF626 ZNF654 ZNF66 ZNF660 ZNF662 ZNF664 ZNF672 ZNF678 ZNF681 ZNF708 ZNF711 ZNF714 ZNF718 ZNF721 ZNF726 ZNF727 ZNF730 ZNF732 ZNF737 ZNF747 ZNF768 ZNF787 ZNF804A ZNF804B ZNF813 ZNF846 ZNF850 ZNF880 ZNF90 ZNF92 ZNF99 ZSCAN25 ZSWIM4 ZXDB ZXDC
